Paper: PMC11670199
Gene lists read by software from the paper's tables and supplementary files (Rummagene). Names were converted to human gene symbols, whatever the organism studied; row order is not kept.

Column: Table2.xlsx-Sheet1-Unnamed_0; Table3.xlsx-Sheet1-Symbol
Genes (7): BCL2L1, CHCHD10, NDUFA13, PINK1, PPIF, TOMM7, TRIAP1
